Paper: PMC6794809
Source: Rummagene, which extracts columns of genes from supplementary tables. Genes are given as human symbols even where the study used another organism, and not in the table's order.

Column: 12862_2019_1508_MOESM2_ESM.docx-0-Branch_Gene
Caption: in the inactivation of activated rhodopsin. As photoresponse recovery is associated with motion detection [**2**]  Additional file 2. Positive selection analyses using BUSTED
Genes (6): CNGB1, EFHD1, GRK1, GUCY2D, RCVRN, SLC24A1
